Paper: PMC11436795
Source: Rummagene, which extracts columns of genes from supplementary tables. Genes are given as human symbols even where the study used another organism, and not in the table's order.

Column: 41598_2024_73642_MOESM3_ESM.xlsx-Table_S2-Supplementary_Table_2_356_potential_targets_for_DXXK
Genes (51): CA1, TGFBR2, DTYMK, ITGAL, PAK6, CRABP2, CHEK1, IGF1, PIM1, LTA4H, AKR1C2, BCHE, ITK, FKBP1A, MAN1B1, MTAP, PDE3B, LYZ, TTR, KIF11, BMP2, MAPKAPK2, CTSS, KYAT1, PLA2G2A, PARP1, CA12, RNASE4, RORA, NR1H2, ALB, GSTP1, DCK, APOA2, CASP7, SELP, GC, BST1, CASP3, TPSB2, PPIA, STS, TREM1, FABP5, CA2, RNASE3, HSP90AB1, PDE4B, RXRA, THRB, MAOB

Column: 41598_2024_73642_MOESM3_ESM.xlsx-Table_S2-Unnamed_1
Genes (50): CTSF, MMP12, PDPK1, C1R, MAPK14, FDPS, AR, PPP1CC, IL2, DDX6, GSTA1, AKR1C3, MAPK1, TTPA, ANXA5, ESRRG, AMY1A, FABP6, TPI1, AMY1B, HSPA8, ESRRA, PGF, CES1, ERBB4, CTSV, CHIT1, PCK1, SULT2A1, SEC14L2, CSNK1G2, NR1I3, HSD17B1, FGFR2, PDHB, LGALS7B, CCNA2, SRC, PNP, ESR1, ZAP70, CDK2, HINT1, CDC42, PIK3CG, AMY2A, AMY1C, FCAR, IMPDH2, LGALS7

Column: 41598_2024_73642_MOESM3_ESM.xlsx-Table_S2-Unnamed_2
Genes (51): REN, SULT2B1, HK1, YARS1, GSTM1, ANG, NT5M, CRAT, TGFBR1, CD209, PYGL, APCS, F2, NCS1, CTSB, DHFR, PDE4D, AZGP1, UCK2, CFD, BACE1, EPHX2, BCAT2, BMP7, ADH5, CTSK, SORD, PPP5C, MMP3, RBP4, PLAU, SELE, PGR, REG1A, HNF4G, AMD1, PDE5A, PTPN1, ADK, FABP3, FABP7, MTHFD1, ARHGAP1, PLA2G10, GSTM2, NR1H4, TPH1, ALDH2, AKR1B1, DHODH, ADH1B

Column: 41598_2024_73642_MOESM3_ESM.xlsx-Table_S2-Unnamed_3
Genes (50): CASP1, ISG20, GSR, HPN, MMP2, TNNC1, NQO2, PAH, PTPN11, SHBG, HSP90AA1, NOS3, PNPO, PDK2, NPR3, AKR1C1, CTSG, RAB11A, SERPINA1, LDHB, HSD11B1, IGF1R, HDAC8, CDK7, THRA, EGFR, NMNAT1, PPARG, KAT2B, ADAM17, RARG, CYP2C8, APRT, TNK2, CDA, GNPDA1, TYMS, LGALS2, MAPK8, SHMT1, PLK1, MMP8, GPI, SOD2, HMGCR, F10, HRAS, EEA1, CSNK2A1, PPARA

Column: 41598_2024_73642_MOESM3_ESM.xlsx-Table_S2-Unnamed_4
Genes (51): SYK, ELANE, LCK, ABO, TK1, BAG1, AHCY, ME2, ALDOA, IMPDH1, WAS, B3GAT1, PRKACA, CTNNA1, FHIT, RAC2, XIAP, CBR1, CDK5R1, JAK3, NR3C2, ATOX1, TRAPPC3, GCK, RNASE2, FGFR1, KDR, IMPA1, MMP9, ITPKA, RHEB, MIF, TYMP, RAP2A, STAT1, DUSP6, MET, MDM2, DPP4, APAF1, BLVRB, EPHB4, MAPK10, GSK3B, MMP13, MMP7, C8G, NR1H3, OTC, ADH1C, CFB

Column: 41598_2024_73642_MOESM3_ESM.xlsx-Table_S2-Unnamed_5
Genes (50): SDS, F7, CCNT1, SULT1E1, ARG2, TGFB2, C1S, GSTT2B, TGM3, CCL5, GLO1, LCN2, DPEP1, PKLR, EIF4E, NR1I2, SETD7, ARG1, ACP3, LGALS3, CSK, PRKCQ, S100A9, NR3C1, HAGH, CD1A, GMPR2, GP1BA, JAK2, EPHA2, RTN4R, MMP16, TGM2, PIK3R1, AKT1, ACE, HPRT1, ATIC, PLEKHA4, CTSD, UMPS, PPCDC, HCK, RHOA, MAP2K1, DDX39B, CDK6, F11, RARA, FNTA

Column: 41598_2024_73642_MOESM3_ESM.xlsx-Table_S2-Unnamed_6
Genes (50): CPB1, BCL2L1, QPCT, BIRC7, AURKA, GALK1, CYP2C9, ST14, CMA1, ICAM2, TEK, HMOX1, BHMT, PNMT, NUDT9, ERI1, NMNAT3, HNMT, VDR, PADI4, NQO1, NOS2, ARF1, GRB2, ABL1, GART, ACE2, ADORA2A, HADH, FAP, HSD17B11, PAPSS1, DAPK1, PCTP, RAB5A, MME, RARB, KIT, PSAP, ACADM, CLK1, INSR, SRM, RXRB, FABP4, GM2A, FKBP1B, PPARD, HEXB, FECH

Column: 41598_2024_73642_MOESM3_ESM.xlsx-Table_S3-Supplementary_Table_3_DM-related_targets
Genes (1765): ARHGEF18, BANF1, SSBP1, CNBP, FOXP3, HESX1, HAVCR1, IKBKB, CFAP410, IL10, AGT, SLC47A1, SERPINF1, FOXP2, DCAF17, HNF1A, SPARC, ARID1A, MEF2A, INS-IGF2, USP8, OPRM1, AGPAT2, ST3GAL4, IL17A, PRKN, AQP12A, TFAP2B, STAT5B, CAMK1D, BDKRB2, CISH, EIF2AK4, PROK2, DMXL2, CD4, SERPINA6, SLC5A4, CLTRN, CIDEA, CP, RETNLB, CXCL10, CREBBP, PRODH, ADCY5, IGF2BP2, SMAD1, DGKE, AQP7, SELL, NPY2R, THADA, PTHLH, HERC2, AIF1, CEBPB, ACHE, DMPK, TSC22D1, SMAD2, SATB2, STYX, BTC, THBD, CASP1, CHIT1, DOCK8, AQP1, GGT1, TNFRSF25, MUC4, SLC26A9, TNFSF11, METTL8, TNF, LGR5, LETM1, WDR11, VANGL1, SIRT2, GLO1, NPHS2, CD8A, SOCS1, CYP7A1, NDUFS6, CAV1, PAX2, CS, MT-ND4, SLC16A13, NSD1, SELE, MAP3K5, KCNJ10, IL1RN, NCF1, OGT, F7, MAOB, SOX3, CXCL1, CDH23, ESRRA, EIF2AK1, AGBL5, ADIPOR1, ACE2, SDHB, CD1C, RP1, TNNT2, BCHE, REPS1, SOD1, DIRAS3, SP3, PPARG, PAX4, ALOX12, BBS4, IL13, CD1B, CD63, POMGNT1, CCL4, CTSD, IL1A, WNT2B, DDRGK1, S100A8, DUSP9, FANCA, NUBPL, SRP54, ICOS, NOS1, DNAJC3, ITGB3, DCTN4, MGP, INSM2, GPR119, PON2, CFB, TBX4, FABP12, RAG1, NOX1, CD163, PLTP, CD86, TBC1D4, BSG, THBS1, MS4A2, CD79A, IMPG1, AR, KDR, ITGA2B, GUSB, CASP8, DUT, NDUFB3, FABP1, GSR, PTGS2, RGR, F8, XBP1, STK11, IGFBP7, CST3, PCK2, ACACA, FAM50B, CCKAR, CRYAA, ADAMTS9, PFKM, FBN1, SYVN1, CDKN3, SULT1A3, TOR1A, RABL3, HLA-DMA, SLC9B1, CYP2C9, FTH1, G6PD, LGALS1, MMP13, CYCS, AQP3, ITGB1, PANK1, TRAF6, C4A, APOO, LRP5, PTPN1, SLC30A10, DHX38, NR5A2, GGNBP2, GREM1, PDCD1, PMM2, PLAUR, NBN, ZFYVE26, IGFBP1, FN1, CTRC, CYP24A1, GCG, TSPAN8, FGF19, KIR2DL2, CX3CL1, GPD2, COG2, HRC, KSR2, PRPF4, MERTK, TBX21, TTC7A, WFS1, RBBP8, INSIG2, PDE6G, SFTPD, KCNN2, NNAT, CASR, FFAR4, BAIAP2L1, OAS1, COL2A1, FXN, RHOA, FOXRED1, CELA2A, DDAH2, NEUROD1, PTPRN2, CYP1A2, BBS12, GUCA1B, PAM, MGAM, HARS1, FEN1, UCP1, AKR1B1, MLXIPL, PDK4, ATM, MB, EDA2R, NCOA1, PLAT, BBS1, NOX4, PKHD1, LEP, POLR3A, LEMD3, WRAP53, CTNS, SLC6A14, HLA-G, FTO, CRIPTO, PNLIP, F3, RPGRIP1L, BBIP1, MAPK3, PRPH2, NAA10, PTPN22, TXNIP, MLN, PRKG1, KCNH2, NOD2, SAA1, GATA3, IL12B, CASP3, G6PC2, ASTN2, TCF7, CDKAL1, TDP2, NODAL, RNASEH2C, RTL1, CAPN3, WNT5A, TULP1, PRKAR1A, GCLC, NR1H4, PRPF8, ZBTB20, H6PD, UGT1A1, TTPA, CD40LG, PDE4DIP, EGFR, ATF4, IL7, GC, ICOSLG, DRD2, EFEMP1, ANKS4B, GATA6, GLP1R, C3, PYGM, CTRB2, CERKL, IMPDH1, KIF11, DLG4, VEGFB, RNLS, GYS1, RLBP1, RP1L1, CLPS, PCNA, CTRB1, LMF1, STAT1, ALMS1, ANXA2, MTUS1, MAP2K1, FAS, CDK5RAP3, NLRP2, USH2A, DRD5, ANXA1, CX3CR1, TOM1, TTC8, HLA-A, CEL, GP1BA, MAPK14, MMP14, SIRT7, LMNB1, SLC17A9, FTL, CPE, ETS1, AGTR2, RUNX2, PLIN1, ZDHHC24, CXCR3, EIF2B1, MTOR, LMNB2, NOS3, ARL2BP, HPX, APOL1, FCGR2A, MT-ND6, TNFRSF18, LTA, CDKN1B, FAM161A, DNAJC30, CA4, SEMA4A, TP53INP2, KIF12, SLC19A3, SLC2A8, IL27, SIRT1, FMR1, FABP2, EYS, TKT, TSC2, ACTN4, ADIPOR2, CXCL8, ZMPSTE24, NUDC, ABL1, PEG10, POLA1, IRAK1, EPHX2, APOM, SOD2, RB1, PTPN11, POLR1C, TRPV1, PLA2G2A, KIZ, RFX6, SLC11A1, CELA3B, PPP1R15A, VCP, P2RX7, SOX2, VEGFA, IL6ST, IL15, HGSNAT, SLC40A1, GNAI2, EPOR, PNPLA3, PEX1, GLA, ERBB2, PARP1, SLC5A5, SGK1, GNB3, ADCYAP1, PLA2G7, PMP22, FSCN2, MMP2, KMT5B, KLKB1, HLA-DRB3, SPI1, PTPRN, MADCAM1, SMPD4, CANX, ELN, SLC22A3, OPA1, PTCH1, CACNA1D, CSMD1, PRTN3, NPAP1, CD68, NTRK1, GRN, IDE, AFP, PRPF6, CISD2, GSTT1, PPP1R15B, BACH2, ATF3, DLC1, ZIC2, COL1A1, MT-ND1, PLG, GPD1, ANXA5, NAMPT, FKBP6, OXTR, L1CAM, CAPSL, MTNR1B, TLR3, SERPINA1, CIDEC, GK, NAT2, GJB2, HTT, CYP1A1, PTPN2, NLRP5, TNFSF10, SP1, SLCO1B1, CLCNKA, MIA3, NDUFV1, CRTC2, MTHFD1, NDUFS2, ADRA2B, TNFAIP3, ABCB7, PLCD1, NOTCH1, CCDC28B, CLU, LGALS3, IFNA1, CPA1, CSF3, RP9, AQP2, TRIM28, SIX3, STAR, HGF, TPO, CLEC16A, DBP, BECN1, SLC5A1, CYP21A2, ANGPT1, LIPE, CNDP1, BMAL1, HLA-C, ADA, NKX2-5, ADH1B, IAPP, LCN2, FLT4, JAK2, TUB, RHEB, USF1, DCD, BSND, MDM2, TSPAN12, PALB2, RHO, RABGAP1, KLF4, PTPRC, IFT140, NRXN1, ADRB1, TRIB1, HSPA5, EPAS1, HBE1, UCP3, GAPDH, STAT5A, ATP1A1, TF, EMD, BTNL2, ABCG2, NGF, HK1, NFAT5, PON1, NPY, MAPK1, UFL1, PAX6, SLC5A2, INS, PRPF31, TMEM270, NR3C2, DUSP1, CREB1, CUBN, CFAP418, EDA, IL18BP, DIO3, FADS3, COMT, TBP, SLC16A11, NLRP1, IFNB1, MIP, ATRX, UBA5, IFT27, TP63, CAVIN1, BEST1, SLC9A1, FCGR3B, NR1H2, FGA, ADRA2A, ARNT2, MT-CO1, SCN9A, TGFBR2, TWNK, MLKL, IL23R, IRS4, GDNF, TPH1, CD14, COX5A, PEPD, EIF2S1, ARG1, CYP2C19, OGA, TOPORS, HNF4A, CXCL9, PDGFRL, NDUFS7, MTX2, KRTCAP3, VPS13B, CSF1, SEL1L, PPARD, CHI3L1, SHH, BLK, ZC2HC1B, PTGDS, MFN2, NKX6-1, TNFRSF1B, HIF1A, AOC3, SLC2A10, FFAR2, THRB, DKC1, CD36, GTF2I, STEAP4, IFT74, ADD1, TESPA1, SPATA7, ACVR1B, MLNR, CSF2, BAZ1B, C11orf65, TIMMDC1, PDE3B, ZBED3, TGFBR1, NOTCH2, UBE2E2, KCTD15, PRKAB2, RPS6KB1, CTC1, S100B, GOT1, SOD3, NRL, IL2RA, TRIB3, POU5F1, SNCA, CALCA, BAX, DNM1L, POLG, PDE5A, C2CD4A, DRD4, SPP1, ABCA4, CD38, CTSH, TGFBI, PPP1R3B, HMGB1, LEPROT, CA2, REN, ENTPD1, PLEK, SNRNP200, CSN1S1, PRKAA1, EGF, SRP72, NPM1, SLC19A2, SOX13, SLC12A1, SLC25A4, ERCC6, MMP1, PTS, ABCC8, PRKAA2, HSD11B2, TRADD, PANK2, ACLY, SLC16A1, FLVCR1, ADIPOQ, LIG4, MC4R, SLC19A1, TGFB1, CEBPA, LPIN2, MYOD1, CCK, COASY, LDLR, CDIPT, CDC27, PSMA6, RNASEH2A, CCND1, DLL1, RYR1, PC, CRX, PRKCD, MKI67, GATA4, SDCCAG8, ZFP57, ESR1, C2CD4B, DGAT1, SOAT1, LRP2, ZNF57, PRKAG2, NDP, DGAT2, IGFBP5, AXL, DNASE1, MAPK10, CXCL12, SLC11A2, NPTX2, FABP5, AQP9, CCR6, POMC, TP53, BBS7, TIMM8A, LBP, APOH, CYP27B1, NKX6-2, IL18R1, ADAMTS13, TAP2, GDF15, S100A12, HTR1A, OFD1, NPHS1, MT-ND3, B2M, AMACR, KHDC3L, SERPINC1, CYP2D6, GLI2, PTF1A, DGKB, APPL1, TMEM126A, GSTM3, PSMA5, FGF2, MMP8, FGFR1, NFKBIA, SHC1, IL1B, ATP2A2, CYP19A1, MKRN3, COQ4, GPR35, TGIF1, CNTF, ADM, LEPR, PDE8B, CD59, GSK3B, CXCR6, HSPA8, NR3C1, HAMP, NDN, HBA1, STX1A, CPT2, C1QTNF9, FOXM1, FADS1, TTR, CISD3, NDUFB9, HLA-DPB1, NPC1, UCN3, EIF4H, PRSS2, HSPA1B, CLN3, MT-ND2, NDUFA6, RNPEPL1, ZDHHC17, SFRP5, P2RY12, MYH9, AMBP, ATXN7, BAMBI, CYBA, BLOC1S1, JAG1, LMNA, DLK1, MT-CO2, PTPRF, AVPR2, FOS, WDPCP, WDR20, DYRK1B, HDAC9, WRN, TNFRSF1A, HFE, GRB2, PCSK1, AEBP1, SFRP4, FAM167A, KCNJ15, KCNN4, CACNA1A, TIMP3, CMA1, ARNT, KIR2DL1, CYP11B2, MYOC, NDUFAF3, NLRP7, DISP1, INPPL1, SERPINE1, OSM, GPAM, SCARB1, GHRH, SRC, SI, RETN, NSMCE2, RBP3, CASP9, CNR1, GLIS3, NARS2, FUT6, GAL, SH2B3, KIR3DL1, RECK, PTGS1, TINF2, AGER, TCF4, CAPN5, DHFR, GTF2IRD2, GFPT2, IL7R, CD44, GPBAR1, PRKCA, CCND2, APOC2, NDUFB10, ENSA, TRPM6, F5, SIRT5, NDUFB11, ACTB, HLA-DRB5, BLM, CNR2, STX4, SPINK1, FABP4, CXCR4, CAT, MMP3, ZNF23, DKK1, LRP1, ZMIZ1, GNPDA2, REG3A, AQP11, DPP4, ONECUT1, POLD1, PLAU, PPARGC1B, FXYD2, IARS1, BBS2, CPQ, AQP5, GHRL, EGR1, SHBG, RBPJL, METTL27, TRH, KCNA2, MECP2, DMRTA1, TBL2, TOMM40, APOB, ARHGAP1, MAOA, ITGA2, STX3, HBZ, CCR5, CD1A, FBP1, KIF7, TTN, CYP2C8, ALPP, MPO, APOA5, MSH3, CLIP2, NDUFA11, NEK2, SIM1, ARAP1, TAOK2, SNAP23, ALOX5, NR2E3, LTB, SCARB2, TCF7L2, IGFBP4, DNMT3A, MEF2C, MKKS, SLC29A1, DNAJC6, MYC, KNG1, VWF, PDE11A, MMP9, UTS2, PCNT, KRT18, IDH3B, TLR4, MT-ATP6, AGTR1, FASLG, MRGPRX1, LIPC, PTPRD, KCNQ1, STOX1, PIK3CA, SIAE, MIA2, ITGB2, MAF, CDH5, PCBD1, ZNF182, ATP6V0A1, FABP3, DDHD2, CEACAM6, CCL3, CFTR, LCAT, SLC27A1, CAPN2, HNF1B, KCNJ1, HLA-DRA, CCL11, CORIN, PRPS1, MAFB, CCN2, PTEN, CCL5, ZDBF2, APOD, BMP6, DIO2, AQP6, HTR2C, APOA2, PCK1, SREBF2, HSP90AA1, SBDS, GNRH1, CARTPT, SMARCA2, AQP8, MANF, ARMC5, BCL11A, GSTP1, ALDH2, GLRX5, VPS33B, EDN1, CASP14, TGM2, PRKCQ, HOXD13, FGB, LCT, PROC, FZD4, AVPR1A, MT-ND4L, MT-ND5, PF4, S100A9, ACAD9, VTN, STMN4, FGF23, DST, APOA1, MCF2L2, HPSE, NGFR, PIK3C2A, BMP4, GCC1, VANGL2, GPAT4, TREX1, SETDB1, SACS, NAGLU, FOXO1, RPE65, SMAD4, JAZF1, NKX2-2, TMEM67, CD1D, MT-CYB, PEG3, C1QTNF3, OCA2, TWIST1, IL6R, NLRP3, NRAS, CAMP, APP, OLR1, GANAB, NF1, CBS, PEX10, TXN, FRMD3, POSTN, DCN, LIF, AKR1B10, PALLD, TFR2, BBS10, NEUROG3, HSPA4, ARMS2, GFPT1, TMEM18, TYMS, NDUFS4, SLC30A8, NR0B2, LPIN1, IL5, VCAM1, XRCC4, GPT, STXBP1, SMC1A, RBPJ, GJB1, LIPG, NKX2-4, FLNC, TRAFD1, NAGA, GAS6, HLA-DQB1, GATA1, PIK3R1, APOC3, PDGFB, HSD11B1, KCNK16, EPO, TG, MZT2A, CRY2, NRP1, LRAT, FOXO3, GCK, DDC, RAF1, VEGFC, CASQ1, IFT88, NPPA, CASP7, IGF1, NDUFAF4, TAGAP, PCARE, ITCH, SLC29A3, ASIP, NRG4, TNFRSF10A, RRM2B, CHEK2, SLC17A5, ICAM1, BMP2, CD1E, ADA2, PRCD, NOTCH3, ZNF445, GTF2IRD1, KCNJ5, DUSP2, IL1R1, PRPF3, IL10RA, ENG, BGLAP, CGA, RXRG, MIF, ITPR3, HHEX, PCSK9, NES, NR1H3, PDCD1LG2, NTRK2, ATXN1, TYMP, PON3, CDK4, TH, CEP104, CDC123, COL4A1, SST, STAT4, FST, ACADS, CYP3A4, SAMHD1, SELENOP, CNGA1, C17orf78, APOE, GJA1, ADORA1, HP, KLC2, HBA2, SARS2, CLCNKB, ADAMTSL1, FUZ, C10orf67, KLF14, MAP3K1, SYNRG, BRAF, PPY, PDPK1, TRB, CD40, GPR101, PDGFRB, G6PC1, TYK2, AMH, ADRA2C, AIRE, GIP, SLC22A2, RFC2, BBS9, TRMT10A, HRAS, ALOX5AP, ARHGAP4, ZNHIT3, CEP19, SH2B1, CFH, GCKR, SPG7, IER3IP1, CALR, SCT, ITGAM, PRF1, IFT172, LOX, IDH3A, FOXC2, SLC37A4, POLG2, ESR2, TAC1, ANGPTL4, NOS2, IL1RAPL2, CIITA, PDE6A, U2AF1, KIR2DS5, PRDM16, MAPT, PLAGL1, IL2RB, LTF, SIRT3, GRID1, CDK2, GPX3, SOST, KCNJ11, GP2, ZFAND3, THBS2, TIMP4, TLR8, SIRT4, CELF1, GOT2, SETX, ACSL1, TFAM, ARID2, TMEM71, XDH, AKT3, APC, TLR2, TAB2, PLA2G6, ELANE, RASGRF1, NHP2, CPT1A, BRIP1, SIN3A, DARS2, SIRT6, HLA-DMB, KRAS, PPARA, VIP, SDHA, NTF3, BUD23, LPA, HKDC1, APLN, NDUFS8, NFKB1, GPX1, FLT1, ESRRB, PGF, MBL2, PTH, STAT3, NDUFA1, RPGR, LIMK1, ADRB2, GIMAP5, IARS2, WT1, REG1A, H2AC18, SERPINA3, XRCC6, PARK7, TMPRSS6, DNAJC21, BRCA1, IL6, BAG3, IL1RAP, TLR9, CDKN2A, PTPN3, CDKN1C, FN3K, LRCH2, TFAP2A, TIMP1, CCR2, NRF1, CHGA, NR1I2, CTNNB1, ATXN2, GNRHR, ZPR1, PTRH2, NEGR1, RDH12, IGF1R, ARHGEF11, OXA1L, CYP17A1, PDX1, NFE2L2, XYLT1, GH1, SIK2, OPA3, CD80, BDNF, ACADM, AQP10, LRBA, MSTN, PDP1, PNPLA6, HSPA1A, PRKCZ, AVPR1B, ACE, FOXA2, FANCE, CARS1, GFAP, CISD1, BMP7, PRL, SOX17, SLC27A6, SCD, NDUFV2, UMOD, NOS1AP, SCAPER, ICA1, HLA-B, ABCG1, USP48, SELENOS, PIK3CG, SNRPN, HMG20A, RAC1, GPLD1, MEN1, FOXA3, CCL2, HCRT, FNDC5, TNNI3, CYP2E1, JUN, HMGA1, SLC9A3, ELMO1, ABCC1, OXT, POC1A, KLHL7, CDON, C12orf43, IGF2, PSEN1, PPARGC1A, MSBP1, HNF4G, CD226, UCHL1, KCNJ8, SORD, SLC2A3, C11orf24, SORBS1, HJV, A2M, PLIN2, IFNG, IL18, PRSS1, EDNRB, UCP2, IRS1, IL4, NTS, BCL2, MOK, SLC22A1, ERBB3, ACP1, ZNF513, LHX1, IGFBP2, RBP4, TGFB2, NMS, DNMT3L, FGF21, DCAF8, GHSR, IL2, CHAT, FYN, CCL20, PKD2, UTS2R, FOXE1, EIF2AK3, GSTM1, KIAA1549, HSPD1, GHR, IL4R, MATN4, DNASE2, DHDDS, HLA-DRB1, TAP1, MAPK8, DGUOK, INSR, KIF1C, RP2, PRRC2A, PSTPIP1, CDK5, AHR, DDIT3, GNAS, CDKN2B, FFAR1, PROX1, ELMO2, MYH6, TMTC1, CDH1, ARL3, CYP2J2, TERT, VDR, HMGCR, ADCY6, SLPI, PYY, OOEP, NTAN1, SLC2A1, ACACB, HTR2A, AHSG, ATF6, SUMO4, GAS1, CRP, PSMB8, TRIM32, KLK3, UBR1, LPXN, GSK3A, ENO2, FADD, BBS5, LPL, EPHB4, ACO1, IFIH1, HMOX1, LDHA, BIRC5, DEFB1, GPHN, AFG3L2, GCGR, ANGPT2, ADCY10, PRMT7, ERBB4, HLA-DQA1, RARRES2, LNPEP, PAPPA, ERN1, ENPP1, PSMD9, XRCC1, ITLN1, PECAM1, RXRA, PEX6, SERPINF2, CACNA1H, HK2, HSPB1, GAD2, RTEL1, BSCL2, YIPF5, HMGA2, FITM2, TIMP2, APOA4, CACNA1C, PKLR, ZNF408, BCL7B, CD34, GAD1, IL12A, NPC1L1, GAST, CDK6, TNFRSF14, CDKN1A, KLF11, FASN, PRKACA, PSMB9, ARL6, NPPB, CENPO, OGG1, SLC2A9, FURIN, ELAVL1, CEP290, MICA, CSN2, UROD, TNFSF12, PROKR2, SERPINA12, ANGPTL8, OTX2, SLC2A2, RRAD, SDC4, TSC1, MTCH2, F2, LZTFL1, SOCS3, HLA-DQA2, PNPLA2, BRCA2, SLC2A4, SOCS2, ZNRF3, MAGEL2, IL23A, PI4KA, IMPG2, GRB10, MEST, CEACAM3, TCF3, REEP6, MAFA, FOXH1, CYP1B1, MC3R, PROM1, CETP, APOC1, TUG1, HSPA1L, CNOT1, CD274, SLIT2, EP300, FLNB, PTX3, VWA2, CRB1, F9, EIF2S3, HLA-DPA1, MAK, PRKCB, UFC1, IYD, MNX1, ABCA1, PDE4D, CRH, FADS2, SLC7A14, CNGB1, UFM1, NCS1, PIK3CB, KCTD1, ADCY3, CYP2R1, CTSB, OXER1, FGF8, PPP1R3A, SOX9, ADAM17, GIPR, ALB, PCSK2, ALPK3, SREBF1, PCBD2, AGPAT1, ATP6AP2, TFRC, DNAH8, ROM1, MST1, NUCB2, MT-CO3, CD28, GYG1, MIOX, CAPN10, FOXP1, SELP, PIK3CD, AHI1, GZMB, PBX1, GRP, COL4A5, ROBO1, CD69, AKT2, ISL1, SCG5, PRKAB1, IL17F, MOG, EDNRA, SLC6A4, AVP, MT-ATP8, SERPINB7, MAPK8IP1, ABCB4, ADCY1, MYD88, UBASH3A, TEK, FANCC, NDUFAF2, ADAR, TNFRSF11B, MET, NDUFS1, MTTP, MTHFR, SAG, GAP43, HBB, STIL, EXT2, KL, PDE6B, SLC12A3, IL22, MKS1, IGFBP3, SMAD3, FGF3, AXIN1, CLRN1, ABCB1, AGRP, NQO1, TMEM126B, SEMA4D, STUB1, CTLA4, ADRB3, AQP4, KEAP1, GRB14, NDUFS3, IL21, ANGPTL3, LRP6, IRS2, NOP10, PEA15, CMKLR1, SURF1, KRABD4, EXOSC4, AKT1, NDUFAF1, SCO2, AIP, IGF2R, RELA, CDHR1, VPS37D

Column: 41598_2024_73642_MOESM3_ESM.xlsx-Table_S3-Unnamed_1
Genes (58): CCR5, RETN, CAPN10, DCAF17, HMGA1, CTLA4, HNF1A, LIPH, IRS2, SUMO4, SLC2A2, AKT2, GPD2, SLC19A2, TAGAP, IL2RA, TCF4, RFX6, DNAJC3, GLIS3, ABCC8, IGF2BP2, SLC30A8, LRP6, PPARG, INS, FOXC2, EIF2AK3, IRS1, KCNJ11, WFS1, PAX4, ENPP1, GCK, IFIH1, CBLB, IL6, PEA15, HK2, HLA-DQB1, PDX1, IP6K1, ZFP57, HNF1B, TBC1D4, NEUROD1, INSR, TCF7L2, HNF4A, PLAGL1, HGF, LIPC, DUT, MAPK8IP1, MAFA, PAX6, PPP1R3A, MTNR1B

Column: 41598_2024_73642_MOESM3_ESM.xlsx-Table_S3-Unnamed_2
Genes (147): CLOCK, MT-CO1, LEPR, AQP1, MT2A, ASIP, EIF2S3, CASR, KIF1A, SRD5A2, IL2RA, LRP1, NR1I3, MLXIPL, GLP1R, ALPK1, GATA6, GJA1, SIRT1, ZFP57, BMP2, MT-ATP6, ZFHX3, LPA, LIPC, PTEN, FOXP3, FOS, GCK, THBS2, TP53, ICA1, NDUFS7, HLA-B, MAFA, BMAL1, MT-CYB, SLC19A2, CFTR, DNM1L, CISD2, IER3IP1, HLA-DRB1, FXN, NR0B2, F7, CPS1, TERT, POMC, SLC30A3, CDKN2A, SLC22A12, PRSS1, APOE, IGF1R, MKKS, ARG1, CP, INS, BRCA2, LIPE, HBB, NCF1, ELN, ADIPOQ, SLC25A4, PRKAG2, PTPN22, CAT, PLIN1, WRN, PRKAR1A, AIRE, DCAF17, HFE, BRCA1, CPT1A, SMAD4, FOXC2, ABCC8, PAX4, HAMP, BSCL2, PON1, KIF5B, PPARG, IRS1, HNF1A, FTO, HNF1B, MT-ND1, SOD1, GCKR, TCF7L2, C2, ITPR3, GAD1, GLIS3, HNF4A, PNPLA2, AGPAT2, APOA5, MAP3K5, ABCG2, TLR1, KCNJ11, AOC3, CNBP, PAX6, PPARA, DNAJC3, ATM, KRAS, PIK3R1, SERPINE1, HLA-DQB1, CYBB, PDE4D, PROM1, MT-ND5, PTF1A, AQP4, APPL1, NR1I2, LMNA, CUBN, IL6, GNAS, SPINK1, PDX1, SLC22A2, GATA3, STAT3, HS6ST1, PTGS2, FN1, SLC29A3, ADRB1, CAV1, FADS2, RAC1, MT-CO2, INSR, UMOD, IFIH1, BLK, WFS1

Column: 41598_2024_73642_MOESM3_ESM.xlsx-Table_S3-Unnamed_3
Genes (39): SLCO1A2, IDE, SLC15A2, PDGFRA, SLC15A1, CYP2B6, PCSK1, CCN3, CYP2C9, ABCB11, A2M, CYP3A4, CES1, HMGCR, UGT1A1, CYP1A2, IGFBP7, PCSK2, ACE, ALB, UGT2B7, ABCC2, CYP2C8, PDGFRB, SLCO2B1, CYP2D6, CYP2C19, IGF1R, CES2, INSR, CPE, LRP2, REN, UGT1A3, SLCO1B3, SLCO1B1, CYP3A5, ITGAL, HDAC2

Column: 41598_2024_73642_MOESM3_ESM.xlsx-Table_S4-Supplementary_Table_4_Parameters_of_PPI_network
Genes (150): FABP4, GSTP1, PTPN11, HRAS, HK1, CDK2, CASP3, HNF4G, IL2, MMP3, DHFR, PCK1, ANXA5, TGFB2, PGF, RHOA, CHIT1, RBP4, EPHB4, PDPK1, THRB, NR1H3, SRC, NR3C2, NOS2, ADH1B, PDE3B, LCN2, FABP5, CYP2C9, LGALS3, REN, PPARG, ESRRA, AR, ELANE, F2, RHEB, NR1H4, NCS1, ESR2, ARG1, HSD11B1, FABP3, NR1I2, PTPN1, MMP13, BMP2, HSP90AA1, BCHE, EGFR, MAOB, CD1A, CFB, GSR, TTR, NR1H2, ERBB4, MAP2K1, TGFBR2, GSTM1, TGFBR1, ESR1, HPN, PRKCQ, HSPA8, CES1, ABL1, MMP8, GSK3B, IGF1R, ARHGAP1, FGFR1, AKR1B1, JAK2, CTSB, CCL5, CDK6, TEK, AKT1, GRB2, MMP9, CYP2C8, IMPDH1, CASP7, EPHX2, PPARD, DPP4, SOD2, PARP1, SELP, MDM2, GC, ACE2, CA2, SORD, RXRA, PIK3R1, INSR, IGF1, MAPK1, PDE4D, KIF11, MET, SELE, MAPK10, GLO1, ADAM17, NOS3, APRT, PIK3CG, TGM2, ACE, NQO1, MMP2, VDR, APOA2, TPH1, SHBG, KDR, ALDH2, BMP7, HMOX1, MIF, TYMP, MTHFD1, SERPINA1, PRKACA, CASP1, MAPK14, CTSD, HMGCR, STAT1, ITGAL, ACADM, GCK, PLAU, S100A9, TYMS, F7, NR3C1, PPARA, PLA2G2A, MAPK8, ALB, CMA1, PKLR, NR1I3, GP1BA, PDE5A
